Gene lists read by software from the paper's tables and supplementary files (Rummagene). Names were converted to human gene symbols, whatever the organism studied; row order is not kept.

Genes (6): STAT1, EPSTI1, STAT2, IRF9, IFIT1, RPS13
Column: 41388_2026_3957_MOESM4_ESM.xlsx-Sheet1-Supplementary_Table_3_Primer_sequences_used_in_RT-qPCR

Paper: PMC13645637
